Paper: PMC7310353
Gene lists read by software from the paper's tables and supplementary files (Rummagene). Names were converted to human gene symbols, whatever the organism studied; row order is not kept.

Column: 13041_2020_Article_634.nxml--Gene
Caption: Table **1**  Key information of included studiesCACNA1ACACNA1DCACNA1HCACNA1CCACNA1GCACNA2D4CACNB2(1)CACNA1C(2)CACNA1G(3)CACNA1ICACNA2D3(1)CACNA1C (2)CACNB2CACNA1FCa2+ concentrationIP3-mediated Ca 2+ release(1)CACNA1D(2)CACNA1E(1)CACNA2D3(2) CACNA1DCACNA1B
Genes (10): CACNA1F CACNA2D4 CACNA1H CACNA1G CACNA1C CACNA1B CACNA2D3 CACNA1A CACNA1D CACNB2
